Paper: PMC7721442
Gene lists read by software from the paper's tables and supplementary files (Rummagene). Names were converted to human gene symbols, whatever the organism studied; row order is not kept.

Column: elife-58783-supp1.xlsx-raw_peptide_intensities-Protein
Caption: DDA mode to generate a spectral library, which was subsequently analyzed by SWATH-MS (see **Supplementary file 1**)  Raw peptide intensities of all identified APC/C components
Genes (9): ANAPC10 ANAPC15 ANAPC16 ANAPC5 CDC16 CDC20 CDC23 CDC26 CDC27

Column: elife-58783.nxml--Unnamed_0; elife-58783-supp2.xlsx-RM_scores-Unnamed_0
Caption: four peptides (APC1) per protein as possibly differentially modified (summary in Table 1 and **Table 2**)  Differentially modified peptides.Overview of peptides classified as likely or possibly differentially modified and resulting RM scores of the FLEXIQuant-LF analysis of APC/CAPC1APC5APC7CDC16CDC20CDC23CDC27
Genes (8): ANAPC10 ANAPC15 ANAPC16 ANAPC5 CDC16 CDC20 CDC23 CDC27

Column: elife-58783.nxml--Protein
Genes (5): ANAPC5 CDC16 CDC20 CDC23 CDC27
